Paper: PMC7552101
Gene lists read by software from the paper's tables and supplementary files (Rummagene). Names were converted to human gene symbols, whatever the organism studied; row order is not kept.

Column: main.nxml--Runs_Code
Caption: were 150–180 °C and 10–20 min for the baking temperature and baking time, respectively (**Table 1**)  Experimental and predicted values for the dependent variablesRSC1C2C3C4C5C6C7C8C9C10C11C12C13
Genes (9): C12orf57, C2, C3, C4A, C5, C6, C7, C9, SUPT20H
